Source: Rummagene, which extracts columns of genes from supplementary tables. Genes are given as human symbols even where the study used another organism, and not in the table's order.

Genes (8): ADIPOQ, CARTPT, HTR7, KCND2, OPN3, PROKR2, SERPINE1, TP53
Column: 41598_2024_Article_76565.nxml-Table_2-Gene

Genes (6): CARTPT, FN1, GAPDH, OPN3, SERPINE1, TP53
Column: 41598_2024_76565_MOESM1_ESM.docx-0-Gene_name

Paper: PMC11511820
